Paper: PMC8523691
Source: Rummagene, which extracts columns of genes from supplementary tables. Genes are given as human symbols even where the study used another organism, and not in the table's order.

Column: 41598_2021_99747_MOESM2_ESM.xlsx-Table-S1-modified-Gene_Symbol
Caption: multiple testing, demonstrated that SpliceAI outperformed other single algorithm approaches (Fig. 2; Supplementary Table **S2**)  Supplementary Information 2
Genes (64): ABHD12 AIFM1 MLH1 AARS1 IFT122 MEF2C SF3B4 COL3A1 DKC1 TBCD PTCH1 MSH6 DICER1 PDE6B MEN1 NGLY1 COL5A1 ANKRD11 RASA1 PDE6C TAF1 BBS1 COL11A2 DNAH11 RPS7 TSC2 EDA TGFBR1 NF1 PIEZO1 FGFR1 PIGB FBN2 ENPP1 SMAD3 ACO2 LRP5 VPS13B ADAMTSL4 CFTR BRCA2 RPGRIP1 CHD2 EYS USH2A MYBPC3 PTEN BRCA1 TRPM1 CRYBA1 NDUFV1 MERTK PKD1 PRPF31 SCN2A POLD1 GUCY2D PAFAH1B1 FBN1 TP53 ABCA4 MFN2 APC RPGR
